Paper: PMC7684760
Source: Rummagene, which extracts columns of genes from supplementary tables. Genes are given as human symbols even where the study used another organism, and not in the table's order.

Column: 12885_2020_Article_7625.nxml--Correlated_PCG
Caption: A correlation analysis of SMG5 and PCGs revealed that there were **3**  The top 10 PCGs correlated with SMG5 expressionISG20L2DENND4BUBQLN4PI4KBSLC39A1TTC36CLEC4MFCN2MFSD2AMT1X
Genes (10): DENND4B, MFSD2A, FCN2, ISG20L2, MT1X, TTC36, CLEC4M, PI4KB, SLC39A1, UBQLN4
